Paper: PMC10897757
Source: Rummagene, which extracts columns of genes from supplementary tables. Genes are given as human symbols even where the study used another organism, and not in the table's order.

Column: Table1.XLSX-Supplementary_Table_S2-Table_S2_Summary_of_overlapped_differentially_expressed_genes_obtained_in_the_high_and_low_IFC_groups_using_limma_edgeR_and_DESeq2_packages
Genes (408): MEDAG NTSR2 CEP57L1 FRZB TMC1 CTHRC1 TRPV3 LRRN1 LENG9 SERPINE1 SMAD1 SYNC PTX3 JMY STAMBPL1 GRIP2 KLHL21 NR4A3 PXYLP1 PCK1 CPEB2 MYADM SIK3 UCK2 SIX4 CFAP69 SNX25 GLT8D2 STX3 PPP1R15A AGO2 TNFRSF19 FAM217B GPRC5A TXLNG INKA2 CSRNP1 GPR85 ITPR3 GEMIN5 FAM167B IFRD1 PITX2 TMPRSS9 ANKRD10 CNGA4 ARAP2 GALNT15 SLC38A4 SLC7A1 SOCS3 GNAT1 DUSP19 ACKR4 CSPP1 MAP3K8 BOLL TRIM54 MPV17 SLC9B2 GLUL PUS1 PPARGC1A H2AX PIM3 DNAH17 PPP1R3D RAB30 MMP15 PPP1R3A KLHL30 MET RRAD RBM19 ESR1 TRAFD1 CRYAB SRPK2 GP9 CHODL CEBPD PLA2G4E SIM1 EGF TRIB3 UGCG FOSL1 TGIF1 WDR4 ZFAND2A MYC SPSB1 FRRS1 RASGEF1A MSTN SIAH2 DNASE1L3 PHLDA2 ATOSB PPRC1 C4BPA MYOD1 CREM RRS1 SOX9 CYP26B1 MYORG STC1 EYA1 IRS1 LIPG FLNC WFDC1 HIPK2 DIAPH3 PRRT4 SPIDR NRAP PPP1R3B ST3GAL6 ADAM12 SCD IP6K3 NOVA1 CTSO CLP1 STC2 RASGEF1B LURAP1L INHBB PER1 SRRM3 DZANK1 TINAGL1 NEO1 ANGPTL4 BGLAP MED12L GADD45A KLF5 TIAM2 HILPDA ZNF658 TMEM182 BMPR1B URB2 ROBO1 PLEKHG6 MAP3K15 DAPK3 NOX5 FGF6 MAP2K3 LENG1 CCDC80 EEIG1 TRIM7 SNED1 CAVIN4 SEMA6D ANKRD34A MAMSTR IGFBP5 MAP2K6 FOSL2 KCNJ2 FJX1 CEBPB PSAT1 PHAF1 CLEC2B FLRT3 ARID5B SLC4A4 SPOCK2 MT-ND6 DNAJB5 ARPP21 GFPT2 PER2 LDLR PBX1 ADAMTS18 ELOVL6 KCNC1 PFKFB3 FTSJ3 CENPE KLHL40 CCDC136 PTPN1 VPS72 METTL24 PERP KLHL23 VASH2 ANPEP ZDHHC9 ARID5A MYO19 CDO1 NRIP2 FAM184B SEMA3F HSPB1 MIDN SLC6A20 MEIS1 ADRB2 SMG1 EXTL2 HSPA6 CFAP90 ABCA5 FST RDH10 FBXO40 SYPL2 RTKN2 LRRC17 KLHL33 TNIP3 CERS6 SLC7A2 CCDC89 MARCKS IL33R IL6R FIGN CPM KCNS1 ZBTB39 CA13 ANGPTL1 OGN NTMT2 PDZRN3 GLDC SLC20A2 NRK XIRP1 KCNJ3 ATP2B2 ASB14 OPCML EPHB2 ZSCAN20 BHLHE41 RUNX1 USP28 KCNS3 PEA15 KLF15 PWWP3B CLDN6 TPX2 HBEGF PHGDH TUBGCP5 SMPDL3A CDK15 PKIB CYP2F1 B4GALT5 GPAT4 RNF128 ENAH LXN ATP2B3 EMILIN3 STK35 RAB3B ITGA5 NABP1 PPP1R12B TEX26 FOXN2 DNAJA4 POPDC2 RNF41 ARID3B GPRC5C SACK1G RLBP1 SERTAD2 RERGL UPK1B TRIM63 PLEC SLC2A12 PLPP7 SLC2A10 XIRP2 VEGFA MAFK MTHFD1L ZC3H12A MSS51 LONRF3 MLPH MTUS1 OSMR SPECC1 LYSET SBNO2 ACSL3 CLDND1 MICAL2 PRKAG2 TSPAN11 KLHL25 PPL MPRIP RFX7 ITIH4 MGST2 MAP1A HSD17B6 USP2 EVA1C ATF3 PTER CITED2 JADE1 RHOBTB1 TSHR IRS2 IL1RAP ANGPT1 HVCN1 RNF6 FSTL3 SCLT1 EHHADH SLC25A2 ZNF274 PGAP4 CCDC60 BAG3 BMP5 LRIG3 SRCIN1 LEP FAM124A TNFSF18 NDEL1 SLC20A1 INSR COL6A6 ANKRD1 LRRFIP2 DIPK2A PEG10 CASP7 CYP4B1 PLXDC1 APOD DGKD PISD TNRC6C ARHGEF4 C1QTNF6 ZNF770 FAM13A MAFF GFRA2 MPP7 SRXN1 NEXN SPOPL CALCR LY6G6C NPTX1 ABHD2 OSGIN1 CBFB TMCC3 CDH2 HSPB8 TECPR1 RETREG1 ITGB6 KBTBD13 GADD45G TIMP1 ADAMTSL1 HHATL LIN7A IFFO2 EPDR1 USP31 KLF10 THBS1 SMS ATP8A1 ACKR1 GABARAPL1 NEDD4 KLHL13 HK3 FRMD4B F3 GAL3ST3 PPAN SLC6A4 PANX1 MAST4 EPHA3

Column: Table1.XLSX-Supplementary_Table_S3-Table_S3_Summary_of_overlapped_differentially_expressed_genes_obtained_in_the_high_and_low_CIE_a_groups_using_limma_edgeR_and_DESeq2_packages
Genes (340): OLFML2B LAMA3 KLHL21 CASP7 PVALB KCNN2 MS4A7 ARID5A IZUMO4 ITGA1 LDLR FOSL2 NRIP2 NPHP4 SEMA6D SLC2A12 RLBP1 ANKRD1 ADAMTSL2 HCN1 JUNB EGR2 EEIG2 SLC16A9 CXXC5 CACNA2D3 DUSP5 SRXN1 CLP1 NTSR2 S100A4 TRPV3 PHGDH TRIM54 RFX7 PLAUR EPHB2 ITGB6 NMRK2 CRY2 SPSB1 RETREG1 KLHL33 PPRC1 STXBP6 HIPK2 THBS1 CNGA4 DCLRE1B MSS51 ARHGEF4 OSGIN1 TLE4 B4GALT5 BHLHE41 AP3M2 RBFOX2 XYLT1 NR4A3 RASD1 FAM13A SRARP IL34 ITGB8 IP6K3 TEX9 SFXN5 FBXO32 MMP11 PPP1R3B PLSCR4 EMILIN3 EGR1 ZDHHC9 TBC1D30 TIMP1 IRS2 CXorf38 IQCK ADPRM CPT1A MNS1 KCNS1 PLK3 FLNC EYA2 ACKR2 EMP1 MEDAG SREBF1 RASGEF1B SOCS1 PPP2R2C SLC35F1 HOOK2 MIDN SLC17A9 FAM217B MAST4 ANKRD6 KLHL13 MED12L NRAP SEMA3F PRKCQ BAALC CCN1 RIPPLY1 RNF6 ASB5 GFPT2 SLC60A2 PWWP3B GPRC5A HK2 SLC9B2 PELI2 CPM XIRP1 SIK3 PEG10 FIGN GABARAPL1 GCC1 TECRL KLF6 GJA1 GRIP2 SLC29A2 PPARGC1A TTLL11 ESR1 LYRM7 IGDCC4 PGM2 SIGIRR KCNC1 PPP1R3A PLEKHH3 LYSET CHRNA1 SLCO4A1 KLF15 FAM184B APOD ZFP36L2 GPRC5C RTL5 MAFF MGST2 CREBRF TBC1D1 ARRDC3 ELL2 TNNI1 SLC25A5 S100A1 TNFSF18 SNED1 NOCT SLC19A2 CCDC60 DNAH17 CHODL VSTM1 MFAP4 TNFRSF19 CDO1 HVCN1 MPV17 KCNS3 ADM ACSL3 EEIG1 MYC PIK3R1 DUSP1 CEBPD DUSP4 LRRN1 KBTBD13 RASGEF1A ADAMTS1 AKR1C2 EGR3 SHMT1 PFKFB4 MPP7 ADAMTS4 CREM SACK1G PRR33 TPPP3 SERPINE1 SIM1 SOCS3 TECPR1 FOXO1 SLC1A1 USP2 MSTN STX3 IFRD1 DYRK2 FRZB FJX1 ANGPTL4 SLC22A16 ATP2A2 SLC20A1 ASPDH TRIM7 H2AX MARCKS RNF39 SIAH2 IL1RAP LDHD ASAP3 CEBPB SLC25A1 GALNT15 IRX3 STX11 PPP1R15A CD300C BOLL CHAC1 FAM167B GADD45B TRAFD1 JMY SPOPL ARID5B BMPR1B CARMIL1 ABHD2 TGIF1 MYO19 CD163 ROBO1 BHLHE40 GFRA2 ABHD3 HILPDA ZNF423 PPL LIPG INKA2 SLC25A33 TRIM63 ALS2CL GADD45A ZFP57 SCLT1 USP43 SEC16B C7 LRRC36 SRCIN1 PYROXD2 TLCD1 OSMR KLHL30 ADAMTS9 SPIDR RAB30 SLC38A4 KLF5 NRK DECR2 MTHFD1L ITGA5 EYA1 VEGFA CSRNP1 ACKR1 TINAGL1 FSTL3 TRH MAP1A RIMBP2 NKD1 PTPRE HSPB6 ADAMTS5 CRHR2 ERRFI1 CCL2 PIM3 MAMSTR SPRY1 SLC11A1 C1QTNF2 ARPP21 ANGPTL1 SYNC KLF4 DNAJB9 ADRB2 WFDC1 ZRANB1 CAVIN4 LONRF3 IL6 NDEL1 PAPPA PTX3 CPEB2 FRRS1 DUSP2 F3 SELP IGFBP5 PRKAG2 BAG3 RTKN2 SLC7A10 RUNX1 FGF6 DGKD EVA1C SOX9 NOX5 ST8SIA2 PROM1 INPP5J AGO2 SMPDL3A FBXO4 CLIP4 SEMA6C TIPARP RBM19 INHBB FNDC5 FAM180A G0S2 LXN P2RX6

Column: Table1.XLSX-Supplementary_Table_S15-Table_S15_Candidate_genes_shared_by_IFC_and_CIE_a_traits
Genes (18): PRKAG2 NR4A3 IRS2 THBS1 GABARAPL1 INHBB SOX9 IL1RAP FLNC TIMP1 APOD GADD45A VEGFA SERPINE1 MYC CEBPB PPARGC1A SOCS3
